Paper: PMC7614236
Gene lists read by software from the paper's tables and supplementary files (Rummagene). Names were converted to human gene symbols, whatever the organism studied; row order is not kept.

Column: EMS169173-supplement-Supplementary_Table.xlsx-S17_Top_20_genomic_loci_for_bra-Unnamed_19
Caption: or never drinkers, N = 20,258 individuals were included in the present study (see **Table S1**)
Genes (12): APH1B ASPHD2 EXOC6 IGF2BP3 KCNQ5 MCF2L NMT1 PLAAT3 PTCHD4 SNX29 ZBTB32 ZNF397
